Paper: PMC12174237
Source: Rummagene, which extracts columns of genes from supplementary tables. Genes are given as human symbols even where the study used another organism, and not in the table's order.

Column: 10120_2025_Article_1604.nxml-Table_2-Gene
Genes (12): CTNNB1, APC, CDH1, PIK3CA, TP53, CCND1, RNF43, MYC, BRCA2, RHOA, EGFR, ARID1A
